Gene lists read by software from the paper's tables and supplementary files (Rummagene). Names were converted to human gene symbols, whatever the organism studied; row order is not kept.

Genes (42): FOXO6, VAX2, HOXB2, FOXK2, HOXA2, FOXL1, BSX, FOXA3, HOXC4, ASCL1, SOX18, FOXP3, SOX10, GCM2, FOXO3, FOXO4, ZFP57, ZEB1, TCF4, FOXA2, FOXA1, FOXD2, TBX3, FOXP1, PRDM4, SNAI2, SNAI1, E2F1, EVX2, FOXC1, FOXI1, MEIS1, TCF12, BARX1, HOXA7, HES1, TCF3, HOXB3, GATA1, PDX1, NOTO, TBX5
Column: mmc1.pdf-3-Name; mmc3.pdf-11-Name

Paper: PMC11080286
